Source: Rummagene, which extracts columns of genes from supplementary tables. Genes are given as human symbols even where the study used another organism, and not in the table's order.

Genes (12): AHR BATF GAPDH IL4 IL5 IL9 IL9R IRF1 NR1H4 SPI1 STAT5A SUCNR1
Column: 41522_2025_672_MOESM1_ESM.pdf-0-Primer_for

Paper: PMC11906746
